Paper: PMC12647632
Source: Rummagene, which extracts columns of genes from supplementary tables. Genes are given as human symbols even where the study used another organism, and not in the table's order.

Column: 41598_2025_26015_MOESM1_ESM.docx-0-HGNC_Symbol
Genes (7): C19orf12, CCNE1, POP4, TSHZ3, UQCRFS1, URI1, ZNF536
